Source: Rummagene, which extracts columns of genes from supplementary tables. Genes are given as human symbols even where the study used another organism, and not in the table's order.

Genes (14): RPS4Y1 IFIT1 DCK HLA-DQA1 PF4V1 YLPM1 IFI27 APOBEC3B DDX3Y CLC RBM3 AGL EIF1AY HBZ
Column: pone.0305920.s003.docx-0-Gene

Genes (14): AMFR H1-6 FCGR1A LILRA5 TNFAIP6 GBP1 MARCO SLAMF7 ERAP2 TNNT1 MS4A4A CD177 H2AC7 PI3
Column: pone.0305920.s003.docx-0-Gene_1

Paper: PMC11226107
